Paper: PMC9924231 (part 1 of 2)
Source: Rummagene, which extracts columns of genes from supplementary tables. Genes are given as human symbols even where the study used another organism, and not in the table's order.

Column: Table_1.xlsx-DESeq_UNC621_Vehicle_RNA_Supple-geneSymbol
Caption: 2 standard deviations from the scores of vehicle-treated control cells ( Figure 1A , **Supplemental Table 1**)  Click here for additional data file
Genes (2334): CMTM3 TNFSF9 KLHDC3 FUT5 TBC1D1 ADAM32 RAD54B DHFR CFD PI4K2B NRP1 GSDMD KCNK18 ERCC4 C12orf75 PLPP2 GADD45B MEF2B JUN PON2 SYCP2 IL17RD KCNG1 RSPH4A ZGLP1 ARID4A NFKB2 SLC16A7 SOX13 APC2 MT2A CPAP PAPSS2 CPOX PIWIL4 TSPAN5 ZNF671 MVP NLGN3 EGFL7 ENPP1 ARHGAP42 DHCR24 GPRIN1 PPP1R16B PDE6G CBLN1 KDM7A TSPAN33 RBMS3 ACVR2B NKX3-1 TTC39C NREP EIF1B AMOT UNC93B1 COLGALT1 SLC6A16 SGPP2 SPIN4 FASN SKIL RELL1 MCM8 ZNF610 ARPC1B FAM24B EFNA5 EYA4 IL17RE NRG4 HUNK CHAF1B AIF1L GAL3ST1 NRCAM IQUB MYLK HMGCL ERMP1 NEURL1B CENPQ IFIH1 MRC2 ORAI3 CHD2 CHRNA5 SLC39A8 TMEM200A TMEM81 PLAC8L1 DNAI3 LYPLAL1 AASDH SYNJ1 SLC26A7 ADAP2 PDPK1 PTMA TIMM9 GAL NIBAN2 RBPMS2 TP73 AVPR1A TAS2R5 TRIP11 PCNX2 LGALS3BP HILPDA TMEM97 ANKRD39 MSN XBP1 SLC29A1 CDCA7 CIMIP6 THAP7 PAPPA2 MAP7D2 MT-ATP6 TBC1D16 ALKBH1 FLNC RPA1 CLMN IFITM10 IL7R SHMT1 POFUT2 FAM194C GPR161 NFATC4 MXD1 PPP2R2B MAP4K2 PROCR MYO18B P4HTM RHBDF1 KCNK2 GRAMD2B CXCL11 ZMYM5 COBLL1 KCNH8 ROBO2 SMAGP PLEKHH1 H4C8 HLF TMEM225B COL4A1 GAL3ST2 EFS STUM SPATA17 HES7 FANCG AKAP9 AGRN SLC20A1 PLIN1 C5AR1 C4orf46 ACTN3 HMGB1 JHY CEND1 SYNM FHL2 TMEM265 CIRSR ATP2A3 NEUROD2 BICC1 TSPAN15 MTMR10 GPN2 CAPN5 CTSW GRM4 RHCE TINCR CFAP70 CDC45 ALDH16A1 MSI1 OXTR GLYATL2 LMNB1 RFC4 SLC25A10 SLC13A3 IRF1 DNAJC25 TMCC3 ASIC3 HSPA8 TTLL13 MAP1A SPIDR MASP2 RRH TGFA PTPN18 CILP ZHX3 SRFBP1 RFC5 FAM78A MAPRE3 SLC44A2 JADE2 NXPH4 NLGN2 ZBTB49 MUC20 PDGFC TNS2 LRFN2 SYDE2 ORC5 RRM1 RNASEH2C CCNE1 MCUB NSG1 DBT ZZEF1 SLC26A4 SHISA8 EPDR1 CFAP43 KAT6B LTBP1 DUSP8 MPV17L2 ATF4 ZBTB11 ENKUR MCM7 CLSPN DPYSL5 BTK TAS2R4 NEK11 SLC30A1 ITK TMEM255A TP53AIP1 SLC6A12 BATF3 DDIAS WDR76 CENPH PLXND1 RGS17 CCL28 ZNF367 GJC2 RAI14 OLFML2A WDR25 PGF GAS6 INTS12 SCN1A FSBP MNS1 SPOCK1 VPREB3 RUSC1 NOTCH3 PPP1R26 SAXO2 NATD1 GPRC5B ATP1B3 DRD2 FGFBP3 GRM2 RGMB TEAD4 RAG1 C2CD4C DOCK5 YPEL4 TBX4 LPCAT3 IGFBPL1 MATK LDLR GALNT14 SLC47A1 FZD9 SH3RF3 EFR3B ORC4 ZNF804A ANKH LAMA5 SH3RF2 GABRR2 AGO1 UGT3A2 SLC29A2 SLC5A6 CALML4 CYP24A1 FUCA1 OGG1 TMEM269 PRKX AP4S1 FAM111B TRAPPC6B DEAF1 IGSF9 TTLL6 ENDOV TSHZ3 NTAN1 NSRP1 FOXM1 CCDC177 ITSN2 BLM FXYD6 SUOX CAMK4 USP49 DOCK10 LRCH2 CASP9 WDR97 NPIPB6 ARTN PLXNB2 FAM20C TRPV4 CMYA5 PTGFRN MKX H1-6 CFAP54 CCDC191 TMEM237 PLEKHG4B ABCB6 DRICH1 FOSB FAM229B C2 TUBG1 MAML3 RYR2 MEST FKBP5 FANCB APOE ZDHHC12 WIF1 SLC4A11 WDR31 LDAF1 RNF157 PICALM AOC3 CPED1 CDC25A RFC3 PRIM2 ME3 ASF1B H2BC6 COL19A1 FANCI MEX3D MCM2 TMEM107 CHTOP CYBC1 RPS6KA2 CPM DRAXIN ATP2B3 NOXRED1 RBFA C1QL4 KCNE3 EGR4 FZD4 PIWIL2 NHS POLD3 KCNQ2 EIF2B2 EPS8L2 TARP WDR5B FAAP24 SLC40A1 DPP4 ALKBH3 NBR1 STMN2 ORC1 CCM2 ZNF799 AEBP1 SPTBN4 CERS6 PLPP6 LENG9 CIAO2A ARHGEF33 SYT14 LARGE2 PANX2 SPG11 KCTD5 TSPAN13 CASS4 GLB1L2 USP51 SHROOM4 CRTAP PRICKLE3 TNFAIP8 SGK2 PAAF1 SFXN5 RAPGEF3 SFMBT2 H2AC7 KAZALD1 FGD1 TRIM71 SATB1 RSPH9 SLC39A12 GLT8D2 KIAA1549L ARK2C TMEM53 NRXN3 CFP NLRC3 PLCB3 CFAP45 TXNDC5 SMIM29 PCLAF NRGN LGALS4 HAUS5 CHST14 PIPOX PPP1R42 C1orf159 GABRD FLT4 RAE1 PDRG1 LIMK1 NT5DC2 KCNK9 NEMP2 FIGNL1 CCNB1IP1 BIK ARRB1 CCDC62 MYCL ESF1 LATS1 MTMR11 LTB4R2 POLN AP1M2 COX19 TRAPPC8 NUDT17 RBM47 TBX19 CAMK1G RAD50 ZNF429 DCUN1D4 CTXN2 EVL UCN LAMC3 MOSPD1 FNBP4 MTSS1 NIBAN1 DZIP3 ZNF578 CSPG5 MRGPRF NUDT1 FOXN4 H3C4 SPEF2 G0S2 SLC9B1 NECTIN1 ST6GAL1 RAB42 CCDC7 FHIT ASAP2 NHLH1 ADA CNTNAP5 GK PREX2 LTA GTPBP2 TMEM232 TAX1BP3 TRIM36 LINGO3 NHSL1 CDH12 CX3CR1 SH2D3C ENHO EXOSC9 POLE2 GLI1 XYLB CARHSP1 RSPO4 CCT6B THEM6 AKAP3 EPS8L1 PPP1R17 NMD3 NR3C1 ATG10 ZNF385C NT5DC1 TRPC3 BNIPL MISO1 RASSF1 SEMA4F BRF2 GUCA1B TRIM69 TENM3 PRDM6 CD247 HPX DENND2B RIT1 SLC7A1 ZNHIT6 RNF144A GP1BB PABIR2 HSPD1 RSPO3 GCSH CCDC174 SPATA3 MND1 TRIM4 BFSP1 MICB CACNA2D4 KLKB1 LTN1 DCBLD2 ANKLE1 CFAP91 IL11 SLC17A7 CCDC146 CDH3 HPRT1 ENTREP2 GDPD3 NIFK OVGP1 MYCN SNX7 KLK14 PRSS12 ANKS3 CREG2 BBS12 IFIT2 TYW1B PPARGC1A MCM5 SLC2A6 ETFRF1 CPNE5 SLC23A3 P3H3 ADAM22 BAG2 IGFLR1 GPRIN3 NUP210 CLN6 FBXO4 BRIP1 EFCAB6 SRRM3 DAAM2 HNRNPR FDFT1 MAT2A TIPRL SLC16A13 MR1 GPR35 PEG10 LCA5L FKBP4 AMY2B ZDBF2 ARK2N ZFYVE21 UBR3 KLC4 TCAP FSTL3 ATG16L2 MTCL1 TK1 SYTL4 MYBL2 LHX9 CDT1 AGTRAP CDK20 NR2E1 ARRB2 FER1L5 FSTL1 CRYBG1 ZNF502 DGKI ARHGEF39 RIMKLA KIF26A TMEM216 SYNJ2 UNC119B HR CENPN KANK3 NEB ZFR RND1 EN2 CYP4V2 SEMA3B DNAAF1 SCARA3 CDCA3 CENPI TAGLN FGFR1 TMEM86B TMEM52 NIN SKA3 CNIH2 RHOBTB1 ALPL CEL SLC4A5 PMEL REEP6 BEND3 ZBTB47 APEX2 BMP1 RPS6KA1 TCF19 FGF14 CALCRL SPDYE21 SNN SOWAHD LYPD6 FREM1 UBR1 LRRC39 PCDHGC4 ATOSA RRAGC TBC1D19 PELI3 RFLNB TRIP10 ACOT7 ITPRIPL1 NRN1L HPDL RUNX2 FBLN1 MMD WIPF3 TLCD4 ZNF730 SCN3A ZNF622 ENTPD7 SPMIP8 NFXL1 TEAD2 CLTRN GLI2 DNAJC28 MYO15A TOR4A ADAM8 TXNIP RIBC1 HSP90AB1 FBLN7 EGLN3 MYO5B SAT1 CREB5 C18orf54 TIAM1 LRP8 TMEM130 CORO7 KLF11 LYST NDNF LPIN3 ZNF114 TMEM37 MT-CO1 LPAR3 PLEKHA6 G6PD CXCL8 LRP1B PIGW CD36 NRM UTP14A MCF2L2 THRB AVIL LHX5 LGALS9 PHF21B FGFR3 PCNA TIMP2 FBXO6 NKD1 SH3RF1 CD37 NPTX1 AGAP5 ANAPC16 HHIPL1 SLC8A2 ALDH6A1 TAS2R20 CENPB RASD2 LTO1 HINT3 FANCA CENPU MT-ND6 AS3MT FMNL3 LYPD5 TMEM106A FOXP2 SPATA33 SEMA3C PTPN5 NAV2 DEPDC1B SMCO4 EBP DHCR7 MLEC CD24 CDCA7L PRAC1 CLEC18B NRL PIH1D2 MT-CO3 STYXL1 DSG2 METTL25B PI15 HAVCR2 PGAP4 KPNA5 HMGB2 TBX6 STKLD1 GGT1 RASSF5 SLC37A4 DUSP23 CHRM3 DNAH1 PCDHB15 IGLON5 HFM1 RTEL1 DCAF4L1 MFSD8 DDIT3 COL8A2 LYSMD2 PANO1 SPTLC2 CLK4 VPS8 UGT8 CERCAM ADGRG2 RIN3 MYOZ3 ZNF534 SOX30 PIERCE1 TXNL4B ABCA9 FOXRED2 ETS1 H2BC7 CABLES2 VASH2 LRRTM2 CKB ST3GAL4 KCNAB3 NOTCH1 PGGHG PCF11 YPEL1 SLC4A1 NUTM2E AKNA PABPC4L TOR3A NHERF1 EPHA3 RASSF3 BCKDHA SYNE2 BSPRY BNIP1 ANKDD1B TEX15 TAS2R3 ATP1B1 DENND11 AMOTL1 PTPRJ CHST11 BRI3BP OSGIN1 MARCHF3 KDELR3 PCDHGB1 SULF1 PDE3B NKAIN1 TRIM25 FANCC ATXN1 TMEM222 LPXN LYN LIMK2 FADS2 CCNF PSD4 MYL10 KIAA0930 LTB4R SPTB ERN1 LITAF AKIRIN2 SCN3B ESPL1 TICRR CLCN5 WDR93 MGAT5 CD109 SEMA6C ZER1 MPPED2 TRIT1 POM121L2 PODXL HCFC2 CD248 H2AX MICA SACK1E MBOAT1 C6orf52 C21orf58 ELF4 SELPLG PHRF1 CRISPLD1 LTBP2 CCNE2 TUBA1C NAV1 DIABLO PATL2 SLC29A4 HPSE SNX21 SMIM45 ST18 NUP62CL CDKL4 NXPH2 CBX2 MCF2 CCDC38 ACTA2 PIK3R2 TPI1 MTRR GIPR CDCA5 HSP90AA1 CCNH SPTSSA TF DERA HASPIN ACTN1 SPARC GPANK1 IER5L INAVA ARHGEF19 NUTM2D CAPN3 CDH24 GSDMB ADAM23 LRP4 CDKN2AIP TFAP2E LOXL3 HNRNPA1 DNA2 THAP2 TLCD1 IDH1 AKT1 HMGCS1 BRME1 LFNG E2F2 MSH2 TCF7 HEATR5B SEC31B DRC5 SRXN1 TMEM102 NOTCH2NLB EIF4EBP2 RHBDL3 TEX19 PTGES3L NRIP1 HNRNPL SYNGR3 GNG12 EHBP1L1 TBC1D12 RGPD6 CYB5A LSS DCP2 CCDC117 CASP2 MYB PRR5 AKAP5 PAQR6 SCD5 EIF1 MASTL MBNL2 CSRP2 C2orf72 SNX32 SACK1C COL15A1 TMEM243 TBX15 C1orf162 FAM114A1 MELK NPC1L1 ARMCX5-GPRASP2 TTC12 CACNA1G ACAD11 HOXC5 MMP11 TONSL C6orf141 KCNC4 POLE VEGFB PRMT2IP NHLRC1 LRP3 SIX4 RNASEH2A NQO1 LPL SHLD1 PCOLCE MED29 ELP3 TIAM2 TEKT2 SPATA20 RHPN2 E2F3 FANCL CPNE4 RNF125 ZNF619 RAD9B MCM3 ZC3H12A FMO5 RIBC2 TRIP13 HSPA2 SLBP ERC2 TRIM73 NDUFV3 SLFNL1 LRRC8B ZNF467 ZCCHC24 C1QTNF2 ZXDA DCP1A ADCYAP1R1 ANP32E WWC1 CENPX DRC3 LOC122539214 GTPBP10 GUCY2C MGAT3 DISC1 MARCKS DOC2B KIFC1 GPR37 C20orf204 GPR155 RASSF2 CDKL3 MEX3B MRPS31 CHAC2 MYEOV FAM107B ZSWIM3 PPP1R14C H3C10 LGR5 ST8SIA5 ZP3 RIPOR3 ADHFE1 HCFC1R1 LRRC17 ADORA2B CHRM4 JRK MAGEC1 NAGA CAPS ABCG2 KAZN NR2F6 GSTO2 TBC1D8 MT-CO2 GPT RAB6B NOG EEPD1 LPCAT4 CENPK GLYCTK PLIN4 NSMCE4A ATF3 IFI44L GREM1 ESCO2 NMU CRYZ GIN1 CROCC PLSCR1 SHLD3 PPP1R15A UNC13A CELSR3 HYAL2 LRP2 ARSL STAG2 VSNL1 THBS3 PDGFRB WDR62 FEN1 NTSR1 AQP1 CNTFR TUBB3 ENTREP3 EVI5L BTN3A2 MIA NME4 ANG B4GALNT3 NDRG4 TET2 DEPTOR AOX1 NUDT8 MT-ND4 LYRM9 DNAI4 DDX60L GPR162 SYT7 SERTM1 RNF6 SLC7A2 MEIG1 AMPH C19orf38 FLRT3 TMEM179 EMB ADGRG7 ZNF213 IFRD1 ZHX2 LIG4 EGR2 LAMP3 TTYH3 SPOCK2 SUPT20H TMEM121 ASH1L TTYH2 RBM38 RAD9A DEPDC4 TEAD3 ANXA11 MYCBPAP PLA2G4C LRRC10B HLA-DOB RSF1 CALM1 CD99L2 TFEC DZIP1L PLAUR TELO2 PRAMEF1 CELF3 OSCP1 ADGRA3 TP53I11 ZNF491 STARD4 CRABP1 CACNG4 PRIM1 ZNF763 PHF19 EGR3 DNHD1 CCDC183 SRRM5 HROB UBE2T RHOU RRM2 RBM24 ESPNL ALDH1B1 SLC15A2 RNASE4 POGLUT3 ETV4 ZNF511-PRAP1 SQLE ZNF575 H2AC14 PTBP2 IDNK PCLO S100B LYNX1 MSH6 DUSP9 GEMIN8 SERPINB8 ADPRH GALNT16 TMEM160 MARVELD1 NOS2 GARIN1B TNFAIP3 UHRF1 GINS2 VAV2 AUNIP ADD2 CPO DRC8 ZSCAN12 B4GALT6 SNTA1 CTXN1 ZNF816-ZNF321P MMP21 IGFBP3 PHEX MAMDC4 H2BC21 GPR137C CDCA4 CISH FAM241A RIMS3 GLB1L3 LEAP2 JPT2 AGAP2 SAE1 TAPT1 AOC2 ITGA6 ERCC6L ITGA3 IL12RB2 RAD51 CDK2AP1 DDAH1 IRX3 GRIN1 MAN1C1 EMP2 NAP1L4 NFIC MED10 GRIK2 GINS3 ESAM TMT1B TRIM16 RELL2 GPR174 SORT1 PCSK9 SH3BP1 MYO1H SYT2 GMNN IMPG2 ZBTB10 SLC16A1 COPRS BMAL2 SUSD5 PSD2 SPESP1 LPAR4 UNC5CL H2BC18 RPAP2 LOC124904411 NFKB1 MT-ND4L QRFPR AGAP1 MSH4 NETO1 MCAM CABP4 B4GALT5 CNPY4 SPC24 C1S IL4R TRIM2 CTSF MAPK12 HAUS8 CARF DOP1A DYNC1I1 POLR3A TMEM108 SNX33 SACS GAS1 C14orf132 H3C6 PSD3 BEX2 MPP2 TCEANC MOBP FBN3 BLACAT1 MFGE8 TMEM79 EPHA2 ELOVL4 LDLRAD3 IL11RA GYPC ARFGEF1 CNTRL SYTL2 BOD1L1 RGS5 ALDH3B1 CPEB4 SLC2A4 FAM20B MT-ND3 SH3GLB2 DCT DOCK11 ADCY3 NR2C2 GJC1 FAM161B RRP12 MAP2K6 CDNF TMEM109 ITGA10 SYT3 ARPP21 PKIB PHLDB2 GTPBP3 CREBBP COL20A1 GFOD1 PREPL SBK1 FAM90A1 NQO2 TMSB10 PLEKHG3 HSCB LIF COL4A2 DSCAM ACTB C1QTNF6 MYORG GNAI1 DOCK9 NMNAT1 TIGD4 BAAT AMT GALK2 WDR90 GATM ABHD11 SAMD12 PPIF SH2D5 GABBR2 COG2 REM2 CYBRD1 RAD51AP1 CD58 ASAH2 GM2A DCHS2 TCF7L2 SH3BGR TRABD2A NRIP3 CENPO VSIG10L SIPA1L3 IQCN SLC5A3 ANO7 VAV3 ROM1 ALB FAM131B TERT TAS1R3 VWA1 DPF3 ADARB2 PNPLA1 UNG NIBAN3 ZFHX4 NBL1 LRRC66 DUT LGI2 SLC27A1 KLRD1 CDC42BPG CDON DLL4 IQCC ZNF823 UNKL FOXA1 NUDT15 NCAPG2 PLEKHD1 C19orf18 ABCC11 B4GALT1 FANCD2 TBR1 TRPM8 CLK1 FRMD3 GNAO1 PTPRQ COL5A2 CPXM1 BORCS8-MEF2B SLC25A42 CNKSR1 CSF2RB PNPLA7 GLB1 CCDC154 TMEM74 ZDHHC14 SPECC1 MACROD2 RAD54L PAQR4 GALNT13 PNO1 SPINT1 CBS LAYN CHTF18 RPF2 SLFN12L SPATA4 HES6 NKAP ASGR1 PHACTR2 RP9 FNDC5 ART3 TNRC6C MTMR4 GLS2 FOXD4 MCTP1 PRXL2A RICTOR TPPP UFL1 AFG1L PDIA4 PTPRH HMGB3 INF2 LIN7A LMBRD2 DUOXA1 MYRF PACSIN3 DSCC1 SKP2 NPM2 NASP MTUS1 RBBP9 RPL22L1 KIF18B HMG20B ZNF687 LIG1 ITIH4 TAGLN2 NINJ1 COL6A3 RSPH10B2 CD101 UCP2 TMEM170B PLCL1 SLC38A2 IL16 SAC3D1 COL24A1 MLLT6 TCF7L1 BLTP1 SLC12A7 C10orf88 LRP2BP EPHB3 SFMBT1 PPFIBP2 RAB26 ARHGEF26 ROGDI MCM4 LRRC70 DNAJC9 AFTPH CCDC88B NPNT NPR3 DYNC2I2 CCDC77 BIRC5 CAMK2N1 CACNA1A PCYT1B M6PR MRPL58 RADIL COL7A1 DNAJA1 KDM4C AK8 RAB39A AHNAK PALD1 TMEM98 VASH1 PCDHB16 SKA1 FAM184B SLC7A3 KMT5C LMX1B SMIM43 TRIM45 CCNP APBB2 GOLIM4 NES DNAH9 PHTF1 PFKFB4 LRP12 TRMT2B CBX5 MYO1E LY6G5C TTLL7 PPIL6 SECTM1 TRAF5 CDH1 CAVIN1 ANP32B RBM18 GPR75 FOXD2 SFRP1 NHLRC2 ZWINT ADAMTS20 TRPC1 SDE2 LRRC69 CSMD3 ELOVL2 MCM6 ZBTB48 H2BC11 IMPA2 CEACAM19 GAP43 ATAD2B SEMA3F DNAI7 EVA1B NEFH ZNF474 CYBA RAC3 TYMS SPMIP6 EHD4 CFAP300 HOMER2 GRIA3 RET LRRC37A3 PRCD SRGAP3 CDK2 DPY19L1 MEGF11 SH3BGRL2 SNTG1 ACER2 KDM2B TMEM229A SMIM38 CHRNA2 HEG1 TIMELESS MOCS1 CEP131 PRXL2B TMCO6 UCK2 DACT1 STYK1 TUT7 CYLD MGAM2 ZNF563 CRTAM CNIH3 GPATCH2 SHBG MNMIP1 LHFPL2 TUBB DEPDC7 TYW5 XRCC2 SLC27A3 FXYD6-FXYD2 REELD1 ATF5 HAS3 TECTA TRIM23 CORO1A C14orf39 PCDH8 ZNG1F FUT6 CES2 IL10RA ILDR2 KCTD15 ERRFI1 SLC7A9 TTC39A MESP2 AK7 CDH26 SUV39H1 TMEM51 CD14 DBNDD1 CHCHD4 ARL17B STC2 RIMS4 PTGFR STOML1 NAP1L3 NBEAL2 PROSER3 AMOTL2 CHIC2 ACTR3C GRIA2 CORO2A MSTN ZDHHC2 ALKBH8 ANKRD9 DZIP1 TRPV1 SLC8B1 CFAP251 NOTCH2NLA SLC7A8 TCTA BRAP PRPS2 CCDC122 AHSA1 PLK4 DLX2 MOV10 SLC39A4 EMILIN3 ST6GALNAC4 ZNF843 HP CTDSPL DMPK CNN3 SERTAD1 ARHGAP45 PKN3 SOAT1 UNC79 SGSH KIAA1549 POMT2 PWWP3A PTPRN WSB2 ADCY1 GLMP SOX8 ASL DNASE1L1 FGFRL1 RASL11B VTN BEND6 C3orf62 PKMYT1 SAMD1 ZNF408 VDAC1 ARID3C ZNF738 DDX11 PIK3CD GINS1 CELF6 ABTB2 PLCD4 AMDHD2 C10orf143 ZKSCAN4 TXNRD3 FBXO15 SPRY1 PIP5KL1 ZNF655 SPC25 VOPP1 SOCS3 ACP3 CCNJL RRN3 PDE4A ECEL1 ASB13 RAB3B KHK CNTNAP2 POLA2 EXOC1 TMEM182 ACE TNIP1 IRAK1BP1 CACNB3 ADAMTS4 ADAT3 HELLS CXXC5 UPK1A TUBB2B CTSZ C1orf216 MCCC1 CARS1 JAKMIP1 SENP7 SCN4A C1R ICAM5 WHR1 MYCBP ARHGEF25 SCFD2 ERFE PTAFR RPH3A LEKR1 CTSV CHST6 PREX1 ODAD4 SAPCD2 DERL3 CACNG5 CLHC1 MYO9B TPBGL DNAJB2 HMGN5 CARD14 PKD1L1 RECQL4 KLF4 HYDIN NSUN7 GUCD1 NMNAT2 GPC1 PARD6G CAMKV SIPA1 VWCE UNC13D MT-ND1 SLC68A1 MMRN1 PPP1R13L ARID3A BAZ2B TMEM106C GATA3 GOSR1 NABP2 ABCG1 LHX6 FNDC10 ARHGAP27 FLACC1 MMS22L RBBP8 SMO STX5 DNAAF3 HNRNPA1L3 PIBF1 C9orf152 UNCX DDX60 A4GALT ZNF420 HSD3B7 BMF CDC6 ZNF726 EFNA4 LOC122526780 GALNT17 NPAS2 C11orf65 ENO4 TPM4 E2F1 MAP6D1 NXNL2 TM6SF1 VXN PPP1R1B FAM161A DHRS2 GRIA1 ID3 TPH1 CFAP263 E2F8 CCNA2 AKAP8L TTLL11 SLC45A1 UBE2L6 TEDC1 SELENOW SSBP4 ANKRD33B NRTN SEC24B CDR2L PDLIM7 PIK3AP1 HSPE1 HARBI1 BCL2L11 FIBCD1 BRSK1 ACRBP PLEKHA5 PADI1 METTL9 IVNS1ABP MYT1 POLD1 CMTM4 GPR85 MCM10 ZNF280D PLOD1 PPP1R3F B4GALNT1 ISG20 TMSB15A HBEGF NHSL3 VWA5B2 HNRNPA3 TMEM128 SLC1A4 HHEX DMXL1 DNAH12 BCL6B MANBA SCD DDX31 RIN1 FRMD6 MYO15B RAX CCDC78 HECTD4 CORO2B AURKB RYR1 FXYD5 GEM FUT3 PPEF1 THAP9 OTX1 SDF2L1 BUB1B-PAK6 MGAM FBXW10B SRL RFLNA YPEL5 RIMS1 ARHGEF37 KIF1A CHGB STX11 MT-ND5 RTN4R LMF1 SH3PXD2B FSD1 SCG3 MAPK8IP2 ZNF705A NLRC5 ZNF878 SALL1 HPCAL4 FBXO5 PLPP3 MICU3 WDHD1 ZNF850 POU4F2 RGS3 XKR6 EXO1 PSD H1-0 WWTR1 KREMEN2 OAS2 OPTN PALM3 SCGB2B2 CCDC17 IFIT1 RMI2 TFR2 SERPINF2 RIMS2 INPP5D H2BC5 JAK3 FAM227A JAKMIP2 MAP3K7CL TMEM154 SATB2 CASTOR2 TPCN2 DONSON RSPH10B C21orf91 SEPTIN3 FAM227B LYG1 ABCC2 H2AC6 ABHD3 PDXP ANK1 TLR9 CD72 H2BC4 ALDH8A1 GALNT3 SASS6 DNAH11 KRCC1 THBS4 CPNE2 PLEK GLIPR1L2 PRKN LRRC3C SFI1 EBF3 COL6A2 TUBA1B ACAT2 ZNF425 TMEM236 LPIN1 CISD2 ZNF775 ZBTB45 SNAP91 CCDC150 NTAQ1 ADRA2A SLC30A3 CCDC3 ZC3H7A SUMO3 FBXL8 STOX1 FHOD1 CAMKK2 DTL COCH NUDT16L1 BHLHA15 PTPRU DNTTIP2 LPCAT1 PCDHB5 CYP2E1 KBTBD8 PLSCR4 KIRREL1 ARRDC4 HAPLN4 TRAM2 YIPF7 RFC2 CREBRF ZNF423 LHX2 LRRC3 ERBB2 RENBP C20orf202 PTGDR2 SLC46A3 DLC1 SHROOM3 RINL WEE1 RGPD8 DPYSL2 HSPG2 NPTXR SLC25A41 POC1A THSD1 MSANTD1 HSPA4L ZNF519 SEPTIN4 RSPH1 ZNF672 SH3KBP1 TBC1D14 NPAS1 DIRAS2 FAM114A2 KLF13 ESRRG WNK4 HSPA1A ZNF443 ANKRD45 SPACDR E2F7 MARCKSL1 SLC12A8 MID1IP1 COL11A2 TRMT13 CPT1A RFX2 TNXB OASL FKBP9 RHPN1 PIEZO1 RABEP2 OTULINL MTHFD2 NUDT18 SPRTN RHBDL1 REEP1 SYT4 HSPA6 ZNF57 NUFIP1 LZTS1 CHAC1 PRR22 AFAP1L1 CTBS CLEC4A HLA-DMA ANKRD34A RAB30 PLSCR3 CFAP53 IDO1 CTSA SNTB2 TFAP2A ARHGAP44 MMP14 NGEF ASAP3 GPX8 ABITRAM TXNRD1 PAQR8 TICAM2 MYO19 CUBN CORO6 CARD9 ZBED8L ST7L NXPH3 CSRNP1 SSC5D HHIPL2 CHST1 GINS4 PC HSPB1 LIMD2 KDM5B MFAP2 DNAH17 PPP1R1C PARP2 RIOK3 PPARG HYAL1 DYNC2LI1 EGR1 SAMD14 NACAD PNLDC1 GPR153 SAMD11 BLZF1 CDH22 STARD9 PGBDF EFHD1 IFIT3 SLC1A1 KCNC1 FARP1 PDIA6 TOM1L2 EEF2K ZEB1 GRK7 WDR35 PROCA1 NRARP PIK3IP1 SNORC CENPP ISG15 ITGB3 MYH3 TIMM10B RASAL3 CLDN23 TMEM242 GABRE ABI3BP TSHZ2 MYNN ST3GAL2 SLC35B3 KIDINS220 FHDC1 FTL FAM53B TP53INP1 MLH3 ZNF585A KLHDC1 DRC11L LINS1 WAS SLC26A6 TREX2 LOC128125816 EPCAM SORCS2 KCNJ14 CYP1B1 PSMC3IP NBEA GAB2 ZNF483 ST6GALNAC3 QTMAN ARHGEF16 ITGA9 TEX29 PRDX1 IRAK3 RASA3 GASK1A NPIPB2 RBPMS GLIPR2 SNAPC1 HMGA1 IDH2 SLC6A13 KCTD12 TEDC2 PLCD3 SLC4A8 GCLC NXN PRAG1 THSD8 SPMIP1 MSMO1 PDXK SLC9A9 HAUS4 TUBB6 CDS1 NETO2 LPAR5 LRRC45 GSDME TDRD12 BTN3A3 INSIG1 ZDHHC11 ADAMTS5 PCBD1 SNAPC5 GPM6B NAT16 AIRIM GARIN1A ODAPH CARMIL2 DIRAS1 PASK COMMD4 ZNF732 XRN1 ZNF528 ZNF654 SLC6A6 YTHDC1 ANO8 GRP S1PR5 RUNDC3A IFI27 MT-ATP8 KANK2 STMN1 POFUT4

Column: Table_3.xlsx-SE_Events_Supplemental_Table-geneSymbol
Caption: Click here for additional data file
Genes (879): TSSC4 MRPL55 YY1AP1 AKT3 CD151 EGFL7 DGCR6L CEP57L1 CREBZF APLP2 REEP5 NADK RPL7L1 DDIAS TNFSF13B NEK3 MFF TSEN15 GPBP1 PPP1R2 DTYMK CNOT2 ELP2 THAP5 CUX1 APRT PPIE MGRN1 ATXN2L PTPMT1 ANKRD26 MRPL48 TM7SF3 TATDN2 PCCA CLASRP TMEM141 SMARCA1 CD46 ZDHHC8 PTRH2 SAMD11 CEP290 DECR2 TRIT1 PUS3 TNFRSF1A KIF13A AMPD2 GUF1 MIGA1 ABCD4 HAGH UBA3 XPA ZMYND8 SYNPR CENATAC CTNND1 TMPO TOP3A KANSL3 NAP1L4 PAQR5 HMGN1 PRPSAP2 PEX5 USP3 SIX5 GFM2 NDUFAF5 PRKRIP1 STARD3 PMS1 MIB2 AKIP1 CLK4 MTRR TUBGCP6 AACS RAPH1 HNRNPA3 ZNF397 EHBP1L1 DGKZ WARS1 HOXD10 PCMTD2 PLEC KTN1 STK39 MARK3 ECPAS IP6K1 ST7 PAPOLA TASOR2 SCRIB CLPTM1 TELO2 RECQL4 KIF20A SLC20A1 AURKB IQCK MKI67 LMO3 SLC9A5 HAUS2 SCOC FAM13A DPY19L3 ELMO2 PIGQ PREB FBRSL1 MBTD1 PPRC1 ACACA PIGF CENPU WARS2 SEPTIN2 CASP3 METTL8 RDH13 PHIP KCTD20 NPRL3 TPD52L2 PALLD SCLY ADRM1 E2F1 CELF1 MACROH2A1 TMEM18 JMJD4 DZIP1 VCF1 VPS13B USF2 SPTBN2 RIC1 PCBP4 HDIP1 DIS3L2 COA8 DLG4 CGREF1 SUGP2 MED16 ATXN7L1 RPL17 YKT6 MRPS18A ATXN7L2 SPOP DCLRE1B KCTD17 TEX30 PPP1R12B IRF3 FOXM1 CLSTN1 MIDN PITPNC1 DUS3L MCCC2 CCDC171 CARM1 NUMB KDM6A ANGEL2 VARS2 CDC25B ARFRP1 BTBD2 CCP110 ZNF568 GPR153 ACTR1A FKBP7 ZNF75A RIF1 SUMF2 ST3GAL1 EEF1D PALD1 FIP1L1 HIRIP3 PIGS TOP2B ZNF213 TMEM129 PCNX3 PPIL3 UBXN2B SMC5 IARS1 RNFT1 MPI RBMXL1 RSRC2 MTHFSD SRRM1 PCNT RLIG1 PROK2 KBTBD3 RTKN XRCC2 ZC3H18 ATF2 SRSF11 CCNL2 TMEM106B NSUN4 UPF3A BCAR1 VPS18 UCHL1 ERI3 CHFR DDX17 GTPBP1 HJURP COQ5 CDCA3 SELENON FAM3A TMEM222 GGA3 NFKBIE IBTK TRIM65 APTX CHTF18 OGT LAMB1 SETD4 SUDS3 DAZAP1 CEP170 LIAS MOGS GPSM2 HNRNPDL FLOT2 GGA1 ADAM15 CMC2 STRBP IRAK4 MELK NKAPD1 GINS1 R3HDM4 BARD1 KLHL17 ZDHHC13 GALT ACTR1B ST6GALNAC4 POLB FAM229B ZNF598 RHOT2 UBTF RMDN1 ZNF274 SLC37A4 ZZEF1 FGF13 C2CD5 DYNC1LI2 MYCBP2 TCF12 ACSF3 RAN PTBP1 EP400 WNK1 SLC25A14 FAT4 STIM2 HYCC1 ETNK1 KIFC3 TRIM26 POFUT2 R3HDM1 NT5C3A PRPF40A HEXD ATXN3 GINS3 RNPS1 SMAD4 TARBP2 ANKLE2 ATP9B C1orf52 BCLAF1 TTC9C CFDP1 FANCE FBXL3 LOXL2 ENTR1 BPTF TRPT1 RNASEH2C MECP2 PYCR1 RELL2 USP34 MKNK1 SIPA1L1 DCAF8 NSMF PPHLN1 CGGBP1 CPNE7 PNKD RNF31 DCAKD CARD8 MARK2 ARPP19 RAPGEF1 PUM2 EFHC1 SPINDOC SYNGAP1 G3BP2 NAA16 IVNS1ABP MAPT C6orf136 TMEM214 DDX27 CERS5 ZFYVE19 BAG6 SLMAP WDR73 NEURL4 NENF NECAP1 RWDD2B MRPS18C ABHD11 TPP2 SPOUT1 RNF170 EXOC7 CACNA1H VHL ETFDH MBD1 PPIP5K2 KIF22 AEBP1 NMRAL1 ZNF205 ING3 BCS1L TRO SLC15A4 RBPJ PIEZO1 TARBP1 IFT172 ARID4B CCNL1 TANK PRR14 MTX1 ZNF142 CDK16 FASTKD4 EXO1 GPALPP1 RO60 MRPS25 PSME3IP1 TRIP11 ZNF616 FPGS PPP1CA ALS2 SNRPE ENTREP3 GNL2 SEC31A EIF4A2 CAPN7 CROCC PHTF2 SKA2 CENPA CENPX ALG11 NAA25 DPP7 TRABD ACSL4 ELK1 CPNE1 FBXW4 NUDCD3 SLC25A39 PPP2R3C HARS2 BCL11B PILRB PPP1R12C PHF21A GLUD1 FBXW9 MXD4 DOLPP1 EPS15L1 VEZT CCZ1B SGCB ZNF589 PBRM1 WDR91 ZNF561 AP1G2 ARAP1 MSRA RBM10 GORAB TTC17 EVL TNK2 TMEM39B SF1 RAB34 TRIP6 GLT8D1 SAE1 ANKRD23 VPS13D IRAK1 CENPV EGLN1 LCORL ARHGEF9 TMEM50B ZC3H7A POM121 COX20 SH3BP2 SLC12A9 KMT2B EIF3I NSD2 ITGA5 MBTPS1 FLOT1 ITPA RCOR3 MIOS HRAS MAP3K4 APH1A ZFYVE16 ARHGEF25 UTS2B CCNDBP1 TTLL3 COX10 CBLB TERF1 PPFIA1 MYO9B UBE2I XRN1 ZNF532 BRAT1 ELOC YPEL5 CWF19L1 TATDN3 MPDU1 WDFY3 BRD9 USP54 TOMM34 PPP1R37 PLEKHJ1 PET100 ATM BRSK2 ILF3 AFF4 POMZP3 HR SEPTIN10 MAN2A2 ZNF687 EPB41L1 BCL7B ZC3H11A TAF1C MTSS1 DMPK TRA2B VAX2 POLG TAPBP SSH1 ACD CTSC PUF60 EHMT1 SPIN1 AP3D1 DNAJB6 POC1B GIGYF2 LRRC23 ATXN2 DPYSL4 TRA2A ERP29 NSD1 ACIN1 CCDC138 AZIN1 EED MFHAS1 AK2 TRAPPC2 BDP1 OBSL1 CHD1L GAPVD1 CLK1 GTF2H2C SLC25A26 SREK1 CSTPP1 MAPK9 ZFTA XG ARRB2 GOLGA2 FLRT2 FANCB SUN1 GPR137 IMPDH1 PTGR2 FAM219B TONSL TRMU FAS SCML1 TRAK2 SOX6 ZNF883 RBM5 COPS7A BAHCC1 RHBDD2 ZNRD2 DPM1 CCDC77 RNF40 RAP1GAP ADGRB2 SMG7 CTC1 WDR27 PTGER3 ARFGAP1 TMEM68 GRK2 ENTPD6 PTDSS2 MFSD12 POMGNT1 ATP11C ORMDL1 ERLIN2 NOL6 SLC38A9 CABIN1 COASY RUBCN GUK1 DROSHA PTPRS MYO19 TMEM126B METTL23 ELN FAHD2A SREBF1 TRIM28 TYK2 TTC13 TESK1 ZNF680 PLEKHM2 U2AF1 HYCC2 LDB2 SNRNP70 MED15 YWHAZ SEC61A2 ITGAE CIAO3 ZNF134 FNBP1 ZFAND1 DLGAP5 NISCH ADNP PPIH EIF6 DPH7 UBXN6 LTAP1 DCAF6 TBC1D24 PRKAR1A VPS26C MCM3 NRDC BDH1 MAP4K4 TTLL5 MEIOB PIGT WDR53 ABLIM1 TMEM87B DLG1 LRRCC1 SLC20A2 MTFR1L ADGRL1 ZNF362 ZNF512B HCFC1 MATCAP1 PGAP1 NFIC APPL2 KYAT3 GMIP PPP4R3A ARMCX5 EIF2D PBDC1 USP13 AKR1A1 NCOR1 RPAP1 TPRA1 ZNF326 NASP MYO5A IFT80 MKNK2 PKM SCMH1 TBC1D17 ZNF384 C1orf35 WIZ RFFL STX2 IMMP1L CIRBP PICALM TMEM234 TSFM TCF25 CCDC14 SRSF6 PRC1 KRIT1 PKD1 MSANTD2 SLC25A19 ATAT1 GPC2 CRAMP1 ULK1 RUBCNL ARIH2 RPS6KB1 INO80E INTS1 TNRC6A SBF1 FUBP3 ANKRD10 HM13 MAP2K2 STRADA FDXR NCOR2 MATK KIF27 CDR2 STAMBPL1 MINK1 FAM204A STK40 GPATCH8 PPP2R2D ITSN1 BBIP1 WDR90 AKR7A2 RESF1 MTMR14 SLAIN2 ZNF91 REEP4 TIA1 PTS DOCK7 TRRAP NCS1 STAU2 DCTN2 OSBPL9 AP4M1 APP AARSD1 MTA1 SETD5 RAB11FIP3 DNM2 ECSIT QDPR HDAC6 DDX42 RBM33 BLOC1S6 RBM39 ABHD6 FBXO9 ARHGAP12 IDE RHOT1 ZNF655 SLC16A11 NTHL1 PINX1 GIPC1 UBA1 PTK2 XXYLT1 MCRIP1 HECTD2 PACRGL RRN3 ZNF138 PLD3 HNRNPA2B1 CAAP1 EHBP1 STX16 AKAP8L CHCHD7 HS1BP3 SLC39A9 SNRPA1 ABI1 PRR3 MAN2C1 CALU BCL2L12 NT5C3B CBLL1 CCDC92 COG4 DEAF1 PCM1 AKT1 SUV39H2 STK16 AGTPBP1 CCDC88C EZH2 URI1 BIN1 PPT2 BEX4 UBAP2 SETD2 TTF2 SLC9B2 GSTP1 MSANTD7 CUL2 THUMPD2 ABHD17A WDR54 BIRC5 RNH1 CSNK1D FLCN MAP4 GALNT11 VPS29 AGO1 PARPBP MAD1L1 RPP40 ZMPSTE24 BRD8 C2CD2L PTCD3 ABCB6 TMBIM6 ARFGAP2 RPS6KB2 PIMREG CRYZ ERICH1 TMEM183A CAMLG TRIOBP PI4KB FYN COPB2 SS18 EDEM2 SLC33A2 RNASET2 ALAS1 DDX3X LETMD1 TMUB2 NOL8 HNRNPA1 POLM NFIB PRMT7 LAS1L MBNL1 PARP8 SLC25A40 IQCB1 B4GALT4 LEPROT ANKRD52 AP1G1 SEC16A AAAS FASTK DGUOK ECHDC1 PEG3 NDOR1 UGGT1 SAT2 TMEM70 TMEM94 CASK ZNF207 RHOQ MLLT6 RSRP1 TPTE2 SLC45A4 BORCS8
